Paper: PMC10927765
Source: Rummagene, which extracts columns of genes from supplementary tables. Genes are given as human symbols even where the study used another organism, and not in the table's order.

Column: fnins-18-1349421.nxml-TABLE_2-AQP1
Genes (9): TPO AOC2 ALDH1A3 GOT1 ADH1B TYRP1 TH PNMT HGD

Column: fnins-18-1349421.nxml-TABLE_3-AQP1
Genes (15): PRKCG TPO ATP1A3 PLCB4 ADCY4 PRKCB ITPR1 ATP1B1 LRP2 ADCY1 CREB3L3 IYD ADCY5 TG GPX2

Column: fnins-18-1349421.nxml-TABLE_4-AQP1
Genes (7): ACTG1 SIN3A MED24 ACTB HDAC1 ATP2A2 MTOR

Column: fnins-18-1349421.nxml-TABLE_5-Official_symbol
Genes (29): PRKCB TYRP1 HGD ACTG1 ADH1B IYD TH PLCB4 ACTB GPX2 CREB3L3 ATP1A3 TPO LRP2 PRKCG PNMT SIN3A ATP1B1 ATP2A2 ADCY5 ADCY1 AOC2 ITPR1 TG HDAC1 ALDH1A3 MTOR MED24 ADCY4
